Paper: PMC12036906 (part 2 of 2)
Gene lists read by software from the paper's tables and supplementary files (Rummagene). Names were converted to human gene symbols, whatever the organism studied; row order is not kept.

Column: pone.0320744.s007.xlsx-post_ControlvGood_Tcell-Unnamed_0
Genes (1774): ABCC1 ABHD14B ABHD17A ABI1 ACADVL ACAP2 ACBD3 ACIN1 ACP5 ACSL5 ACTN1 ACTN4 ACTR1B ACTR2 ADA ADAM10 ADAM19 ADAM8 ADAR ADCY7 ADD1 ADGRE5 ADGRG1 ADNP ADPRM ADRM1 ADSS2 ADTRP AFF1 AFF4 AFTPH AGFG1 AGO2 AGPAT3 AGTPBP1 AGTRAP AHNAK AHR AIDA AIF1 AK5 AK6 AKAP13 AKAP7 AKAP9 AKIRIN2 AKNA AKT1 ALDOA ALYREF AMD1 ANAPC13 ANAPC16 ANAPC5 ANK3 ANKHD1 ANKLE2 ANKRD11 ANKRD12 ANKRD17 ANKRD28 ANKRD36 ANKRD36B ANKRD36C ANKRD44 ANO6 ANO9 ANP32E ANTXR2 ANXA1 ANXA2 ANXA2R ANXA4 ANXA5 ANXA6 AP1G1 AP2B1 AP3B1 AP3D1 AP3M2 APBA2 APBB1 APEX1 APOL6 APP AQP3 ARAP2 ARB2A AREG ARF1 ARF5 ARF6 ARFGAP3 ARGLU1 ARHGAP15 ARHGAP26 ARHGDIA ARHGEF1 ARID1A ARID1B ARID4B ARID5B ARIH1 ARIH2 ARL16 ARL2 ARL4A ARL4C ARL8A ARLN ARMH1 ARPC1B ARPC2 ARPC3 ARPC5L ARPP19 ARSA ASCC3 ASF1A ASH1L ASXL1 ATAD2B ATF4 ATF7IP ATG13 ATG14 ATG2A ATG4B ATG5 ATL3 ATOSA ATP11B ATP1A1 ATP1B3 ATP2A3 ATP2B1 ATP2B4 ATP5MC2 ATP5PO ATP6V0A2 ATP6V0B ATP6V0E1 ATP6V0E2 ATP8A1 ATP9B ATRX ATXN1 ATXN2L ATXN7 ATXN7L1 AXIN1 AZIN1 B3GNT2 B4GALT1 BACC1 BACH2 BAD BANF1 BATF BAZ1A BAZ1B BAZ2A BBC3 BBX BCAS2 BCAS4 BCL10 BCL3 BCL7B BCLAF1 BCR BDP1 BET1L BEX2 BEX3 BHLHE40 BIN2 BIRC3 BIRC6 BLOC1S4 BLOC1S6 BLTP1 BLVRA BNIP2 BOD1 BORCS5 BPTF BRAF BRD10 BRD2 BRD4 BRD7 BRD9 BRWD1 BSG BTAF1 BTBD1 BTG2 BTG3 BTN3A1 BZW1 C11orf68 C12orf57 C12orf75 C12orf76 C14orf119 C16orf54 C1QBP C1orf162 C1orf21 CA5B CAB39 CALCOCO1 CALCOCO2 CALM1 CALR CANX CAP1 CAPG CAPN1 CAPN15 CAPN2 CAPNS1 CAPRIN1 CAPZA1 CAPZB CARHSP1 CASK CASP4 CASP8 CAST CBFB CBLB CBX4 CCDC12 CCDC124 CCDC167 CCDC186 CCDC59 CCDC88B CCDC88C CCL4 CCL5 CCND2 CCNH CCNK CCNL1 CCNT1 CCR7 CCSER2 CCT8 CD2 CD226 CD27 CD2AP CD40LG CD44 CD47 CD48 CD55 CD58 CD69 CD7 CD74 CD81 CD82 CD84 CD8A CD96 CD99 CDC14A CDC25B CDC37 CDC42 CDC42SE2 CDC73 CDK10 CDK11A CDK11B CDK12 CDK13 CDK17 CDK2AP2 CDK4 CDK6 CDKN2D CDS2 CDV3 CELF2 CEMIP2 CENPC CENPK CEP164 CEP350 CEP78 CEP85L CERT1 CFAP68 CFAP97 CFLAR CHCHD3 CHCHD7 CHD1 CHD2 CHD4 CHD8 CHFR CHMP1B CHMP2A CHMP4B CHMP7 CHRAC1 CHST11 CHST12 CIAPIN1 CISH CITED2 CITED4 CLDND1 CLEC2B CLIC1 CLIC3 CLINT1 CLIP1 CLK1 CLNS1A CLSTN1 CLTC CMC1 CMTM6 CNOT1 CNOT6L CNST CNTRL COA3 COA5 COG3 COL18A1 COMMD1 COMMD6 COMTD1 COPA COPE COPS2 COQ10B CORO1B CORO7 COTL1 COX4I1 COX7C CPD CREBBP CREBRF CRELD2 CREM CRIP1 CRIP2 CRLF3 CRY1 CRYBG1 CSDE1 CSGALNACT2 CSNK1D CSNK1E CSNK1G3 CSNK2A1 CSRNP1 CST7 CTDNEP1 CTDSP1 CTDSPL2 CTSB CTSC CTSS CTSZ CUL3 CUL4A CWC25 CXCR4 CYB561 CYB5R1 CYB5R4 CYBA CYCS CYFIP2 CYLD CYP4V2 CYTH1 DAD1 DBF4 DBP DCP2 DCTN4 DDA1 DDHD1 DDIT4 DDX19B DDX21 DDX3X DDX3Y DDX46 DDX5 DDX6 DEK DENND10 DENND1B DENND2D DENND4A DENND4C DERL1 DHX38 DHX9 DIAPH1 DLG1 DLGAP4 DNAJA1 DNAJA3 DNAJB1 DNAJB11 DNAJB14 DNAJB6 DNAJB9 DNAJC1 DNAJC19 DNAJC3 DNM1L DNM2 DNTTIP2 DOCK10 DOCK11 DOCK2 DOCK8 DOK2 DPP8 DPP9 DRC8 DSTN DUSP1 DUSP2 DUSP23 DUSP5 DYNC1H1 DYNC1LI1 DYNLL2 DYRK1A EBAG9 EBP EDRF1 EEF1B2 EEF1D EEF1G EFCAB14 EFHD2 EGLN2 EHBP1L1 EHD4 EHMT1 EID2 EIF1 EIF3A EIF3E EIF3G EIF4A1 EIF4A3 EIF4E3 EIF4EBP2 EIF4G2 EIF4G3 EIF5 EIF5A ELF1 ELF2 ELMO1 ELOVL5 EMB EMG1 EML3 EML4 EMP3 EP300 EP400 EPB41 EPC1 EPC2 EPHX2 EPS15 EPSTI1 ERAP2 ERBIN ERICH1 ERN1 ERO1A ERP44 ESCO1 ESYT2 ETF1 ETFRF1 ETNK1 ETS1 ETV6 EXOSC5 EXOSC8 EZR FAM107B FAM111A FAM120A FAM133B FAM13A FAM13B FAM162A FAM177A1 FAM50A FAM53B FAM76B FAS FBL FBRS FBXL8 FBXO32 FBXO33 FBXO7 FBXW5 FBXW7 FCGRT FCMR FCRL6 FDFT1 FERMT3 FGFBP2 FHIP2A FHIT FKBP11 FKBP1A FLNA FMC1 FMNL1 FMR1 FNBP1 FNIP1 FOS FOSB FOSL2 FOXJ3 FOXK1 FOXK2 FOXN2 FRYL FTH1 FTL FUBP1 FXYD7 FYTTD1 G3BP2 GABARAPL1 GADD45B GAK GALM GAPDH GAPVD1 GATA3 GATAD2A GATAD2B GBP2 GBP4 GBP5 GCH1 GET3 GIMAP1 GIMAP2 GIMAP4 GIMAP5 GIMAP6 GIMAP7 GIMAP8 GLG1 GLIPR1 GLIPR2 GLRX GLS GLUD1 GLUL GNA13 GNAI2 GNAI3 GNB1 GNB2 GNG2 GNLY GOLGA4 GOLGA7 GOLGA8B GOLGB1 GPBP1 GPCPD1 GPR174 GPR183 GPRIN3 GPS2 GPX4 GRB2 GRK2 GSK3B GSPT1 GSR GSTK1 GSTM2 GTF2H5 GTF3A GTF3C1 GUK1 GYPC GZMA GZMB GZMH GZMK H1-2 H1-4 H2AX H3-3B H4C3 HAPLN3 HAUS3 HAX1 HCFC1 HDAC10 HDDC2 HDHD3 HDIP1 HECA HECTD1 HECTD4 HELB HELZ HERC1 HERPUD1 HERPUD2 HEXIM1 HIPK1 HIPK2 HIVEP2 HMGB1 HMGB2 HMGXB3 HNRNPA3 HNRNPF HNRNPH1 HNRNPLL HNRNPU HNRNPUL1 HOOK3 HOPX HOXB2 HP1BP3 HSD17B8 HSP90AA1 HSP90B1 HSPA1A HSPA5 HSPA9 HSPB1 HSPH1 HUWE1 IBTK ICAM2 ICE1 ID2 ID3 IDH2 IDI1 IDS IER2 IER5 IFFO2 IFI16 IFI6 IFITM2 IFNG IFRD1 IGF2R IK IKBKE IKZF3 IL10RA IL12RB1 IL16 IL2RG IL32 IL6R ILF3 IMP3 IMPDH1 IMPDH2 ING4 ING5 INO80 INO80D INPP5D INPP5K INTS6 IPCEF1 IQGAP1 IQGAP2 IQSEC1 IRF1 IRF2BP2 ISCA2 ISCU ISG20L2 ITCH ITGA4 ITGAL ITGB1 ITGB1BP1 ITGB2 ITGB7 ITK ITM2A ITPR2 ITSN2 IVNS1ABP JAGN1 JAK1 JAK3 JAML JARID2 JMJD1C JMY JPT1 JUN JUNB JUND KANSL2 KAT2B KAT6A KAT6B KAT7 KAT8 KBTBD2 KCNAB2 KCTD20 KDM2A KDM4C KDM5C KDM6A KIAA1143 KIF21B KIF2A KIF5B KLC1 KLF10 KLF12 KLF13 KLF3 KLF6 KLF9 KLHDC4 KLRC4 KLRD1 KLRG1 KLRK1 KMT2A KMT2C KMT2E KPNA4 KPNB1 LAG3 LAGE3 LAIR1 LBH LBR LCOR LCP1 LDHA LDHB LDLRAP1 LEF1 LEMD3 LENG8 LFNG LGALS1 LGALS3 LGALS8 LGALS9 LIME1 LIMS1 LLGL2 LMAN1 LMBR1 LMNA LONP2 LPCAT1 LPCAT4 LPGAT1 LPIN2 LPP LRBA LRIF1 LRP10 LRRC8C LRRFIP1 LRRFIP2 LSM5 LSM6 LSP1 LTBP3 LUC7L LY6E LY9 LYAR LYSMD2 LYST M6PR MACF1 MACROH2A1 MAD2L2 MAF MAL MALT1 MAML2 MAN1A2 MAN2A1 MAP1LC3B MAP2K1 MAP2K2 MAP3K1 MAP3K2 MAP3K5 MAP3K8 MAP4 MAP4K1 MAP4K4 MAP4K5 MAPK1 MAPK1IP1L MAPK8IP3 MAPKAP1 MAPKAPK2 MAPKAPK3 MAPRE1 MAPRE2 MARCKSL1 MARK2 MARK3 MAT2B MATK MAZ MBD2 MBNL1 MBNL2 MBP MCL1 MCPH1 MDFIC MDM2 MDM4 MED11 MED13L MED15 MED25 MEGF9 MEX3C MFSD11 MGAT4B MIA3 MICAL1 MICOS10 MID1IP1 MIDN MIER1 MINK1 MIS18BP1 MKNK2 MOB1A MOB2 MON2 MPLKIP MPRIP MRFAP1L1 MRPL10 MRPL17 MRPL18 MRPL20 MRPL28 MRPL46 MRPL50 MRPS18B MRPS18C MRPS21 MRPS25 MRPS26 MRPS33 MSI2 MSN MT-ATP6 MT-ATP8 MT-CO2 MT-CO3 MT-CYB MT-ND4L MT-ND5 MT-ND6 MT2A MTDH MTERF4 MTFP1 MTHFD2 MTHFS MTLN MTPN MTRFR MTSS1 MVD MVP MX1 MX2 MXD4 MYADM MYC MYCBP2 MYDGF MYH9 MYL6 MYLIP MYO1F MYO1G MYO9B N4BP1 N4BP2 NAA50 NADSYN1 NAP1L4 NARF NBEAL2 NCBP3 NCF1 NCKAP1L NCOA1 NCOA7 NCOR1 NCOR2 NDRG1 NDUFAF3 NDUFAF4 NDUFB1 NDUFC1 NECAP1 NELL2 NFAT5 NFATC2 NFATC2IP NFATC3 NFKB1 NFKB2 NFKBIA NFKBIB NFKBIZ NIBAN1 NICOL1 NIFK NIN NINJ1 NIPBL NISCH NKG7 NKTR NLRC5 NME4 NMRK1 NOG NOP53 NOP58 NOSIP NPC2 NPDC1 NPEPPS NPM1 NR1D2 NR3C1 NR4A2 NR4A3 NRDC NSA2 NSD1 NSD3 NSMF NUCB2 NUDT21 NUDT4 NUFIP2 NUP153 NUP58 NUS1 NXF1 ODC1 ODF2L OGA OGDH OGT OPA1 OPTN OS9 OSBPL3 OSBPL8 OSER1 OTUD4 OXNAD1 OXSR1 P2RY10 P2RY8 P4HB PAFAH1B1 PAG1 PAK2 PAN3 PAPOLA PARP1 PARP12 PARP14 PARP15 PARP4 PARP8 PARP9 PASK PATL2 PAXBP1 PBRM1 PBXIP1 PCBP1 PCED1B PCGF5 PCIF1 PCM1 PCNX1 PCSK7 PDE4B PDE4D PDE7A PDIA3 PDIA6 PDK1 PDS5A PDS5B PEBP1 PELI1 PER1 PFDN5 PFKL PFKP PFN1 PGAM1 PGK1 PHACTR2 PHF12 PHF21A PHF3 PHIP PHLDA1 PHTF2 PHYKPL PI4KA PICALM PIEZO1 PIK3IP1 PIK3R1 PIK3R5 PIM2 PIM3 PIN1 PIP4K2A PITPNA PITPNB PJA2 PKN1 PKN2 PLAA PLAAT3 PLAAT4 PLAC8 PLCB2 PLCD1 PLCL1 PLCL2 PLEC PLEK PLEKHA2 PLEKHB1 PLEKHF1 PLEKHF2 PLEKHO1 PLK3 PMAIP1 PNKP PNPLA8 POLE3 POLR1H POLR2A POLR2J POLR2J3 POLR3K POMP PPIB PPIP5K2 PPM1G PPP1CA PPP1CB PPP1CC PPP1R12A PPP1R12C PPP1R15A PPP1R15B PPP1R16B PPP2CA PPP2R3C PPP2R5A PPP2R5C PPP2R5E PPP3CA PPP3CC PPP4R2 PPP4R3A PPP5C PPP6R2 PPP6R3 PRDM1 PREX1 PRF1 PRKAA1 PRKAR1A PRKAR2A PRKCB PRKCH PRKCQ PRKX PRMT2 PRNP PRP4K PRRC2A PRRC2C PRXL2C PSAP PSD4 PSMA4 PSMB2 PSMB5 PSMD2 PSMD7 PSME2 PSME4 PSPC1 PSTPIP1 PTAR1 PTBP3 PTGER2 PTGER4 PTMS PTP4A2 PTPN1 PTPN11 PTPN18 PTPN22 PTPN6 PTPN7 PTPRA PTPRC PTPRCAP PTPRE PTPRJ PUM1 PUM2 PURA PXN PYCARD PYCR2 PYHIN1 PYROXD1 QKI R3HDM1 RAB1B RAB22A RAB27A RAB29 RAB37 RAB5A RAB5C RAB5IF RAB8B RABAC1 RABGAP1L RABL6 RAC1 RAD21 RAD23B RAD51C RALGAPA1 RALGDS RANBP2 RANBP9 RAP1GAP2 RAP1GDS1 RAP2B RAPGEF1 RASA3 RASGRP1 RB1CC1 RBBP6 RBIS RBL1 RBM17 RBM25 RBM3 RBM33 RBM38 RBM39 RBM5 RBM7 RBPJ RC3H1 RC3H2 RCSD1 RECQL REEP5 REL RELB REPIN1 RESF1 REST RETREG1 REV3L REXO1 REXO2 RFC1 RFTN1 RGCC RGL4 RGS1 RGS10 RHBDD2 RHOA RHOB RIC3 RICTOR RILPL2 RIN3 RIOK3 RLF RMC1 RMND5A RNF10 RNF125 RNF130 RNF139 RNF145 RNF149 RNF166 RNF169 RNF19A RNF213 RNF214 RNF38 RNMT RNPEPL1 ROCK1 RORA RPA2 RPL10A RPL13A RPL22 RPL23 RPL27 RPL27A RPL31 RPL36A RPL38 RPL7 RPL9 RPN1 RPP21 RPP25L RPS10 RPS11 RPS17 RPS20 RPS26 RPS29 RPS5 RPS6KA1 RPS6KA3 RPS6KA5 RRBP1 RRP7A RSBN1 RSF1 RSRC2 RTF1 RTL8A RTN3 RUNX2 RUNX3 S100A10 S100A11 S100A4 S100A6 SAFB2 SAMD3 SAMD9 SAMD9L SAMHD1 SAMSN1 SAP30 SAT1 SATB1 SBDS SBF1 SCAF11 SCAF8 SCAND1 SCOC SDF2L1 SDHAF1 SDHD SDR39U1 SEC22C SEC31A SEC61A1 SEC61B SEC62 SECISBP2 SECISBP2L SEL1L3 SELENOH SELENOK SELENOM SELL SEPHS2 SEPTIN11 SEPTIN7 SERP1 SERPINB6 SERTAD1 SESN1 SET SETD2 SETX SF1 SF3B1 SFPQ SFSWAP SFT2D2 SFXN1 SH2D2A SH3BGRL3 SH3BP1 SH3BP5 SH3GLB1 SH3KBP1 SHKBP1 SIAH2 SIK3 SIRAL2 SIRT2 SIRT7 SLAIN2 SLAMF6 SLC12A9 SLC20A1 SLC25A24 SLC25A32 SLC25A36 SLC25A45 SLC25A5 SLC2A3 SLC35D2 SLC38A1 SLC38A2 SLC39A10 SLC4A7 SLC71A1 SLC75A1 SLC7A5 SLC9A9 SLCO3A1 SLF1 SLFN5 SLIRP SLK SLMAP SLTM SMAD3 SMAP1 SMARCA5 SMARCB1 SMARCC1 SMARCC2 SMARCD1 SMARCE1 SMC3 SMC4 SMC5 SMCHD1 SMDT1 SMG1 SMIM26 SMPD1 SMS SNAP47 SNAPC5 SNRNP200 SNRNP70 SNRPB SNRPD2 SNTB2 SNX20 SNX5 SOCS1 SOCS2 SOCS3 SOD1 SOD2 SORBS3 SORL1 SP100 SP110 SP140 SP3 SPAG9 SPCS3 SPEN SPINT2 SPNS3 SPON2 SPPL2A SPTAN1 SQOR SREK1 SRGN SRP72 SRPK1 SRPK2 SRRM1 SRRM2 SRRT SRSF1 SRSF11 SRSF2 SRSF4 SRSF5 SRSF7 SSBP2 SSBP3 SSBP4 SSH2 ST13 ST3GAL1 ST8SIA4 STAG1 STARD7 STAT3 STAT5B STAU1 STIM1 STIM2 STK10 STK17B STK24 STK38 STK39 STMN1 STOM STRAP STRN STT3B STX16 STX2 STX8 STXBP2 STXBP3 SUB1 SUCO SUGP2 SUPT5H SUPV3L1 SUSD3 SUZ12 SVIP SYAP1 SYNE1 SYNE2 SYNE3 SYPL1 SYT11 SYTL1 SYTL3 SZRD1 TAB2 TACC1 TAF3 TAF7 TAGLN2 TANK TAOK1 TAOK3 TAP2 TAPBP TARS3 TAX1BP1 TBC1D2B TBCB TBCC TBCD TBL1XR1 TBX21 TCEA1 TCF25 TCF7 TCIRG1 TCP11L2 TENT2 TENT5C TFRC TGFB1 TGFBR2 TGFBR3 TGIF1 THAP7 THEMIS THEMIS2 THOC3 TIAL1 TIGIT TIMM10 TIMP1 TIPARP TIPE2 TLE4 TLK1 TLN1 TM9SF2 TM9SF3 TMA7 TMED9 TMEM106B TMEM107 TMEM131 TMEM156 TMEM167B TMEM203 TMEM204 TMEM243 TMEM35B TMEM43 TMEM65 TMEM87A TMF1 TMIGD2 TMOD3 TMX2 TMX4 TNF TNFAIP3 TNFRSF1A TNFRSF1B TNFRSF4 TNFSF10 TNFSF12 TNIK TNIP1 TNKS2 TNRC6B TOB1 TOMM20 TOMM6 TOMM7 TOPBP1 TOR1AIP1 TOX4 TPGS1 TPI1 TPM3 TPM4 TPP2 TPR TPST2 TRA2A TRA2B TRABD TRABD2A TRADD TRAF3IP3 TRAK2 TRAM1 TRANK1 TRAPPC10 TRERF1 TRIB2 TRIM33 TRIM59 TRIP12 TRMT112 TRPM7 TRPV2 TSC22D2 TSC22D3 TSEN34 TSPAN14 TSPAN18 TSPAN2 TSPAN5 TSPO TSPYL2 TSTD1 TTC17 TTC19 TTC38 TUBA1A TUBA1B TUBA1C TUBB4B TUBGCP2 TUT4 TUT7 TWF1 TXK TXN TXNDC11 TXNIP TYK2 TYMP TZMP1 U2AF1L4 U2AF2 UBA1 UBA52 UBALD2 UBASH3A UBB UBC UBE2A UBE2D3 UBE2G1 UBE2G2 UBE2H UBE2J1 UBE2K UBE2L3 UBE2Q2 UBE2S UBE3C UBL3 UBN1 UBR2 UBR4 UBR5 UFD1 UGCG UHMK1 UHRF2 UIMC1 UNC13D UNC50 UPF3A UQCRB USB1 USF2 USF3 USP12 USP15 USP24 USP25 USP3 USP34 USP36 USP4 USP46 USP47 USP48 USP7 USP9X USP9Y UTRN UTY UVRAG UXT VAMP4 VAMP5 VCL VCP VCPIP1 VDAC1 VIM VIPR1 VMP1 VPS13A VPS13B VPS13C VPS13D VPS26B VPS37B VTI1A WAC WASF2 WASHC1 WBP11 WDFY2 WDR13 WDR26 WDR43 WDR45 WHAMM WIPF1 WNK1 WWP1 XRN1 XRN2 YARS1 YBEY YBX1 YBX3 YEATS4 YME1L1 YPEL5 YRDC YWHAB YWHAH YWHAQ YWHAZ YY1 ZAP70 ZBED11 ZBP1 ZBTB1 ZBTB10 ZBTB11 ZBTB24 ZBTB38 ZC3H12A ZC3H6 ZC3HAV1 ZCCHC2 ZDHHC20 ZDHHC3 ZEB2 ZFAND1 ZFAND2A ZFAND3 ZFAND5 ZFC3H1 ZFP36 ZFP36L2 ZFP91 ZFPM1 ZFR ZFYVE28 ZMIZ1 ZNF106 ZNF207 ZNF217 ZNF22 ZNF267 ZNF274 ZNF292 ZNF326 ZNF331 ZNF335 ZNF394 ZNF451 ZNF644 ZNF706 ZNF75A ZNF800 ZNF831 ZNFX1 ZNRF2 ZYX ZZEF1

Column: pone.0320744.s007.xlsx-post_ControlvPoor_Tcell-Unnamed_0
Genes (2214): A1BG AAK1 ABCF1 ABHD12 ABHD14B ABHD17A ABI1 ABI3 ABLIM1 ABRAXAS1 ACAA2 ACADVL ACAP2 ACBD3 ACBD5 ACIN1 ACOT7 ACP5 ACSL5 ACSS1 ACTN1 ACTN4 ACTR1A ACTR1B ACTR2 ACTR3 ADA ADAM10 ADAM8 ADAP1 ADAR ADCY7 ADGRE5 ADGRG1 ADI1 ADNP ADPRM ADRB2 ADRM1 ADSS2 ADTRP AEBP2 AFF4 AFTPH AGPAT4 AGTPBP1 AGTRAP AHNAK AHR AIDA AIF1 AK5 AK6 AKAP13 AKAP7 AKAP9 AKIRIN1 AKIRIN2 AKNA AKT3 AKTIP ALKBH7 ALOX5AP ALYREF AMD1 ANAPC13 ANAPC16 ANAPC5 ANK3 ANKHD1 ANKIB1 ANKRD11 ANKRD12 ANKRD17 ANKRD36 ANKRD36B ANKRD36C ANKRD39 ANKRD44 ANKZF1 ANO6 ANP32B ANP32E ANTKMT ANXA1 ANXA2 ANXA2R ANXA5 ANXA6 AOAH AP1G1 AP1S1 AP3B1 AP3D1 APBA2 APBB1 APBB1IP APEX1 APMAP APOBEC3C APOBEC3G APOL6 APP APRT AQP3 ARAP2 ARB2A ARF1 ARF5 ARF6 ARFGAP3 ARFGEF1 ARGLU1 ARHGAP10 ARHGAP25 ARHGAP26 ARHGDIA ARHGEF3 ARHGEF6 ARID1A ARID1B ARID2 ARID4B ARID5A ARID5B ARIH1 ARIH2 ARL14EP ARL2 ARL4A ARL4C ARL5A ARL6IP1 ARL8A ARLN ARMC10 ARMH1 ARPC1B ARPC2 ARPC3 ARPC4 ARPC5L ARRB2 ARSA ASCC3 ASCL2 ASF1A ASH1L ASXL1 ASXL2 ATAD2B ATF4 ATF6B ATF7IP ATG13 ATG14 ATG2A ATG4B ATG4D ATG5 ATIC ATOSA ATP11B ATP1B3 ATP2A2 ATP2A3 ATP2B1 ATP2B4 ATP5F1A ATP5F1C ATP5MC2 ATP5PO ATP6V0A2 ATP6V0B ATP6V0D1 ATP6V0E2 ATP6V1D ATP6V1H ATP8A1 ATP9B ATR ATRX ATXN1 AUTS2 AXIN1 AZIN1 B3GNT2 B4GALT1 BACC1 BACH2 BAD BAK1 BANF1 BATF BAX BAZ1A BAZ1B BAZ2A BBC3 BBIP1 BBX BCAP29 BCAS4 BCL10 BCL2 BCL2L1 BCL3 BCLAF1 BDP1 BET1L BEX2 BEX3 BEX4 BHLHE40 BID BIN2 BIRC6 BLOC1S4 BLTP1 BLVRA BMAL1 BNIP3 BOD1 BOD1L1 BORCS5 BPTF BRAF BRD10 BRD2 BRD4 BRD7 BRD9 BRI3 BROX BRWD1 BSG BTAF1 BTBD1 BTF3 BTG1 BTG2 BTG3 BTN3A1 BTN3A2 BTN3A3 BUD31 BZW1 C11orf21 C11orf68 C12orf57 C12orf75 C12orf76 C14orf119 C15orf40 C16orf54 C19orf53 C1GALT1 C1QBP C1orf122 C1orf162 C1orf21 C6orf62 CA5B CAB39 CACUL1 CALCOCO1 CALCOCO2 CALHM2 CALM1 CALR CAMK4 CANX CAP1 CAPG CAPN1 CAPN15 CAPN2 CAPNS1 CAPRIN1 CAPZA1 CAPZB CARD11 CARD16 CARD8 CARHSP1 CARMIL2 CASP1 CASP4 CASP8 CAST CBLB CBX4 CBX5 CCDC107 CCDC12 CCDC124 CCDC167 CCDC186 CCDC69 CCDC82 CCDC88B CCDC88C CCL4 CCL4L2 CCL5 CCNG1 CCNH CCNI CCNK CCNL1 CCNT1 CCNT2 CCPG1 CCR7 CCS CCSER2 CCT4 CD151 CD2 CD226 CD244 CD27 CD28 CD300A CD38 CD3D CD3G CD4 CD40LG CD46 CD47 CD48 CD5 CD52 CD53 CD55 CD58 CD6 CD69 CD7 CD74 CD81 CD84 CD8A CD8B CD96 CD99 CDC14A CDC25B CDC27 CDC42EP3 CDC5L CDC73 CDK11A CDK11B CDK12 CDK13 CDK17 CDK2AP2 CDK4 CDK6 CDKN2A CDKN2D CDR2 CDS2 CDV3 CELF2 CEMIP2 CENPB CENPC CENPK CEP164 CEP350 CEP68 CEP78 CFAP36 CFAP68 CFL1 CFLAR CGGBP1 CHCHD10 CHCHD7 CHD1 CHD3 CHD4 CHD8 CHD9 CHFR CHIC2 CHKB CHMP1A CHMP2A CHMP4B CHMP7 CHST11 CHST12 CIAPIN1 CIRSR CISD3 CISH CITED2 CITED4 CLEC2B CLEC2D CLIC1 CLIC3 CLINT1 CLIP1 CLK1 CLN5 CLNS1A CLSTN1 CLTC CMC1 CMC2 CMPK1 CMTM6 CNOT1 CNOT11 CNOT2 CNOT6L CNOT7 CNTRL COG3 COL18A1 COMMD1 COMMD4 COMMD6 COMTD1 COPA COPB1 COPE COPZ1 COQ10B CORO1B COTL1 COX4I1 COX5A COX6A1 COX7A2L COX7B COX7C COX8A CPD CREBBP CRELD2 CREM CRIP1 CRLF3 CRNKL1 CRY1 CSGALNACT2 CSK CSNK1A1 CSNK1G3 CSRNP1 CST7 CSTB CTCF CTDNEP1 CTDSP1 CTSA CTSB CTSC CTSD CTSS CTSW CUL3 CUL4A CUTA CWF19L2 CX3CR1 CXCR3 CXorf38 CYB561 CYB561D2 CYB5A CYB5R1 CYB5R4 CYBA CYC1 CYCS CYFIP2 CYP4V2 CYP51A1 CYRIB CYTH1 CYTH4 DARS1 DBF4 DBI DBP DCAF11 DCAF5 DCAF7 DCP2 DCTN1 DCTN3 DCTN4 DCXR DDA1 DDHD1 DDX17 DDX21 DDX39A DDX3X DDX46 DDX5 DDX6 DEK DENND10 DENND1B DENND2D DENND4A DENND4C DERL1 DEXI DGKA DGKD DGKZ DGLUCY DHX29 DHX36 DHX38 DIAPH1 DIP2A DLG1 DMAC1 DMTF1 DNAAF2 DNAJA1 DNAJA3 DNAJB1 DNAJB11 DNAJB14 DNAJB6 DNAJB9 DNAJC1 DNAJC15 DNAJC19 DNAJC3 DNAJC4 DNASE2 DNM1L DNM2 DNPH1 DNTTIP2 DOCK10 DOCK11 DOCK2 DOCK8 DOK2 DPEP2 DPH5 DPM2 DPP4 DPP8 DPP9 DR1 DRAP1 DSTN DTD1 DTX3L DUSP1 DUSP2 DUSP23 DUSP5 DYM DYNC1H1 DYNC1LI1 DYNC1LI2 DYNLL1 DYNLL2 DYNLT2B DYRK1A EBAG9 EBP EBPL ECI2 EDRF1 EED EEF1B2 EEF1G EEF2 EEIG1 EFCAB14 EFHD2 EFR3A EGLN2 EHBP1L1 EHD1 EHD4 EHMT1 EID1 EID2 EIF2AK1 EIF2D EIF2S3 EIF3A EIF3D EIF3E EIF3G EIF3H EIF3J EIF3L EIF4B EIF4E3 EIF4EBP2 EIF4G2 EIF4G3 EIF5 EIF6 ELF1 ELF2 ELOB ELP6 EMB EMC3 EMC7 EML2 EML4 EMP3 ENC1 ENO2 ENOSF1 ENSA EP300 EPB41 EPC1 EPC2 EPHX2 EPS15 EPSTI1 ERBIN ERCC5 ERICH1 ERN1 ERP44 ESCO1 ESD ETF1 ETFRF1 ETNK1 ETV6 EVI2A EXOSC5 EXOSC8 EZR F2R FAAP20 FABP5 FAM111A FAM120A FAM133B FAM13B FAM162A FAM177A1 FAM50A FAM53B FAM76B FARSA FAS FASTKD4 FBL FBLN5 FBRS FBXL6 FBXO33 FBXO6 FBXO7 FBXW5 FBXW7 FCGR3A FCGRT FCMR FCRL6 FDFT1 FDPS FERMT3 FGFBP2 FGR FHIP2A FHIT FIP1L1 FKBP11 FKBP5 FLNA FLT3LG FMC1 FMNL1 FMR1 FNBP1 FNDC3B FNIP1 FNTA FOS FOSB FOSL2 FOXJ3 FOXK2 FOXN2 FOXN3 FOXO1 FOXP1 FRG1 FRYL FUBP1 FXYD5 FYB1 FYN GAB3 GABARAPL1 GADD45B GAK GALM GALNT10 GAMT GAPDH GAPVD1 GATA3 GBF1 GBP1 GBP2 GBP3 GBP4 GBP5 GCH1 GCHFR GET3 GFI1 GIMAP1 GIMAP2 GIMAP4 GIMAP5 GIMAP6 GIMAP7 GIMAP8 GIT2 GK5 GLCCI1 GLG1 GLIPR1 GLIPR2 GLRX3 GLS GLUD1 GLUL GNA13 GNAI2 GNB1 GNB2 GNG2 GNLY GOLGA4 GOLGA7 GOLGA8B GOLGB1 GOLPH3 GON4L GPATCH4 GPBP1 GPCPD1 GPI GPR108 GPR174 GPR183 GPR65 GPRIN3 GPS1 GPS2 GPX4 GRAMD1A GRAP2 GRB2 GRK2 GSDMD GSK3B GSPT1 GSR GSTK1 GSTM2 GSTP1 GTF2I GTF3C1 GTF3C6 GUK1 GYG1 GZMA GZMB GZMH GZMM H1-2 H1-3 H1-4 H2AC20 H2AC25 H2AX H3-3B H3C4 H4C3 HABP4 HAUS3 HAX1 HCLS1 HCST HDAC7 HDDC2 HDDC3 HDIP1 HEBP2 HECA HECTD4 HELZ HERC1 HERC2 HERPUD1 HERPUD2 HEXA HEXIM1 HINT1 HIPK1 HIVEP3 HM13 HMGB1 HMGB2 HMGXB3 HNRNPA1 HNRNPA3 HNRNPH1 HNRNPLL HNRNPU HNRNPUL1 HNRNPUL2 HOOK3 HOPX HOXB2 HP1BP3 HPS1 HSD17B10 HSD17B8 HSH2D HSP90AA1 HSP90B1 HSPA5 HSPB1 HSPD1 HSPE1 HTT HUWE1 HYOU1 IBTK ICAM2 ID2 ID3 IDH2 IDI1 IDS IER2 IER5 IER5L IFFO2 IFI16 IFI27L2 IFI35 IFNG IFRD1 IFT25 IGF2R IGSF8 IK IKBKB IKBKG IKZF3 IL10RA IL12RB1 IL16 IL2RB IL2RG IL32 IL4R IL6R IL6ST IL7R ILK ILRUN IMPDH1 IMPDH2 ING4 ING5 INO80 INO80D INPP5D INPP5K INSIG1 INTS6 IPCEF1 IQGAP1 IQGAP2 IQSEC1 IRF1 IRF2BP2 IRF3 IRF9 ISCA2 ISCU ISG20L2 ISYNA1 ITCH ITGA4 ITGA6 ITGAL ITGAM ITGB1 ITGB1BP1 ITGB2 ITGB7 ITM2A ITPKB ITPR2 ITSN2 JAGN1 JAK1 JAK2 JAML JARID2 JAZF1 JMJD6 JMY JOSD2 JPT1 JUN JUNB JUND KANSL2 KAT2B KAT6A KAT6B KAT7 KAT8 KBTBD2 KCNAB2 KDM2A KDM2B KDM5A KDM5C KDM6A KDSR KEAP1 KIAA0040 KIAA2013 KIF20B KIF21A KIF21B KIF22 KIF5B KLC1 KLF10 KLF3 KLF6 KLHDC4 KLHL28 KLHL36 KLRB1 KLRC4 KLRD1 KLRG1 KLRK1 KMT2A KMT2C KMT2E KPNA2 KPNA4 KPNB1 KRAS KRCC1 KRT10 LAG3 LAGE3 LAIR1 LAIR2 LAMP2 LAMTOR2 LAP3 LASP1 LAT LAX1 LBH LBR LCOR LCP1 LCP2 LDHA LDHB LDLRAP1 LEF1 LEMD3 LEPROTL1 LETMD1 LFNG LGALS1 LGALS3BP LIME1 LIMS1 LITAF LIX1L LLGL2 LLPH LMAN1 LMNA LMO4 LPAR6 LPCAT1 LPCAT4 LPGAT1 LPIN2 LPP LRBA LRRFIP1 LRRFIP2 LSM1 LSM2 LSM5 LSM6 LSP1 LSR LTA4H LTB LTBP3 LUC7L LY6E LY9 LYAR LYSMD2 LYST MACF1 MAD1L1 MAD2L2 MAF MAL MALSU1 MAML2 MAN1A1 MAN1A2 MAN2A1 MANF MAP1LC3B MAP2K2 MAP2K3 MAP2K7 MAP3K2 MAP3K5 MAP3K8 MAP4 MAP4K1 MAP4K5 MAPK1 MAPK1IP1L MAPK8IP3 MAPKAPK2 MAPRE2 MARK3 MAT2B MATK MBD2 MBNL1 MBNL2 MBP MCL1 MCOLN2 MCTP2 MCUB MDM2 MDM4 ME2 MECP2 MED11 MED13 MED13L MED15 MED25 MED27 MED28 MEF2D METRN METRNL MEX3C MFNG MFSD11 MGAT4A MGMT MIA2 MICOS10 MID1IP1 MIDN MIEN1 MIER1 MINDY2 MIS18BP1 MKRN1 MLEC MOB1A MOB2 MON2 MOSPD3 MPI MPLKIP MPPE1 MPST MRPL10 MRPL17 MRPL18 MRPL20 MRPL28 MRPL3 MRPL33 MRPL40 MRPL41 MRPL46 MRPL47 MRPL50 MRPL54 MRPL57 MRPS18B MRPS21 MRPS24 MRPS25 MRPS33 MSI2 MSL1 MSN MT-ATP6 MT-ATP8 MT-ND1 MT-ND3 MT-ND5 MT-ND6 MT1E MT2A MTERF4 MTFP1 MTLN MTPN MTRFR MTSS1 MVD MVP MX1 MX2 MXD1 MXD4 MXRA7 MYADM MYBL1 MYC MYCBP2 MYD88 MYDGF MYH9 MYL12B MYL6 MYLIP MYO1F MYO1G MYO9B MZT2A N4BP1 NAA50 NABP2 NADSYN1 NAE1 NAP1L1 NAPA NARF NBDY NBEAL2 NBPF15 NCALD NCBP3 NCF1 NCK1 NCK2 NCKAP1L NCOA2 NCOA7 NCOR1 NCOR2 NCR3 NDFIP1 NDRG1 NDUFA13 NDUFA6 NDUFA9 NDUFAF3 NDUFB10 NDUFC1 NDUFS5 NECAP1 NECAP2 NEDD9 NELL2 NFAT5 NFATC2 NFATC2IP NFATC3 NFKBIA NFKBIB NFKBIZ NHERF1 NHP2 NIBAN1 NICOL1 NIFK NIN NINJ1 NIP7 NIPBL NKG7 NKTR NLRC3 NLRC5 NME1 NMRK1 NOG NOP53 NOSIP NPC2 NPDC1 NPEPPS NPM1 NPTN NR1D2 NR2C2AP NR3C1 NR4A2 NRDC NSD1 NSD3 NSMCE1 NSMF NSUN5 NT5C3B NUB1 NUCB2 NUDCD2 NUDT21 NUFIP2 NUP107 NUP153 NUP42 NXF1 OASL OAZ1 OCIAD2 ODC1 ODF2L OFD1 OGA OGDH OGT OPTN ORAI1 OS9 OSBPL3 OSBPL8 OSTF1 OTUB1 OTUD4 OVCA2 OXA1L OXLD1 OXNAD1 OXSR1 P2RY8 P4HB PABPC1 PABPC4 PAFAH1B1 PAG1 PAK2 PAN3 PANK2 PAPOLA PARK7 PARP10 PARP12 PARP14 PARP15 PARP8 PARP9 PASK PATL2 PAXBP1 PAXX PBRM1 PCBP1 PCBP2 PCED1B PCF11 PCID2 PCM1 PCNT PCNX1 PCSK7 PCYT1A PDCD4 PDE3B PDE4B PDE4D PDIA3 PDIA4 PDIA6 PDK1 PDS5B PDZD11 PDZD8 PEBP1 PEPD PET100 PEX6 PFDN5 PFKP PGAM1 PGGHG PGP PGS1 PHACTR2 PHACTR4 PHF12 PHF21A PHF3 PHIP PHKB PHPT1 PHTF2 PHYKPL PI16 PI4KA PICALM PIEZO1 PIGC PIGP PIK3CG PIK3IP1 PIK3R1 PIK3R5 PIM2 PIM3 PIN1 PIP4K2A PITPNA PITPNB PJA2 PKN2 PLAA PLAAT4 PLAC8 PLCB2 PLCL1 PLEK PLEKHA1 PLEKHA2 PLEKHB1 PLEKHF1 PLEKHF2 PLEKHM1 PLP2 PMAIP1 PML PMS1 PNKP PNPLA8 POFUT4 POLD2 POLE3 POLG POLK POLM POLR2A POLR2J3 POM121C POMP PPA2 PPDPF PPIB PPIP5K2 PPM1G PPP1CA PPP1R11 PPP1R12A PPP1R12C PPP1R15A PPP1R15B PPP1R16B PPP1R18 PPP1R2 PPP1R7 PPP2R2B PPP2R5A PPP2R5C PPP2R5E PPP3CA PPP3CC PPP4C PPP4R2 PPP4R3A PPP5C PPP6R1 PRAF2 PRDM1 PRDX3 PRDX4 PREP PREX1 PRF1 PRKAA1 PRKACB PRKAR1A PRKAR2A PRKCA PRKCB PRKCH PRKCQ PRKX PRNP PRP4K PRPF40A PRR5L PRRC2C PRSS23 PSAP PSENEN PSIP1 PSMA2 PSMA4 PSMA6 PSMA7 PSMB10 PSMB2 PSMB3 PSMB5 PSMB6 PSMB8 PSMB9 PSMC3 PSMC4 PSMD1 PSMD2 PSMD7 PSMD8 PSME1 PSME2 PSME4 PSMG4 PSPC1 PSTPIP1 PTAR1 PTBP3 PTDSS1 PTGDR PTGER4 PTMS PTP4A2 PTPA PTPN1 PTPN11 PTPN12 PTPN18 PTPN22 PTPN4 PTPN7 PTPRA PTPRC PTPRCAP PTPRE PTPRJ PTRHD1 PTTG1 PUM2 PURA PXN PYCARD PYCR2 PYHIN1 PYM1 PYROXD1 QKI QTRT1 R3HDM1 RAB1A RAB1B RAB22A RAB27A RAB29 RAB2A RAB37 RAB3GAP1 RAB4B RAB5A RAB5C RAB5IF RAB8A RAB8B RABAC1 RABEP1 RABGAP1L RABL6 RAC2 RAD21 RAD50 RAD51C RALBP1 RALGAPA1 RALGDS RALY RANBP2 RANBP9 RAP1B RAP1GAP2 RAP2A RAP2B RAPGEF1 RASA3 RASAL3 RASGRP1 RASGRP2 RASSF1 RB1 RB1CC1 RBBP4 RBBP6 RBIS RBL1 RBM25 RBM33 RBM39 RBM5 RBMX RBPJ RC3H1 RC3H2 RCAN3 RCOR1 RCOR3 RDH14 REC8 RECQL REEP5 REL RELB RELCH REPIN1 RESF1 REST RETREG1 REV3L REX1BD REXO1 RFC1 RFTN1 RGCC RGL4 RGS1 RGS10 RGS14 RGS19 RGS3 RHBDF2 RHOA RHOB RHOC RIC3 RICTOR RILPL2 RIN3 RIOK3 RIPOR2 RLF RMC1 RMND5A RNF10 RNF115 RNF125 RNF130 RNF139 RNF145 RNF149 RNF157 RNF166 RNF167 RNF168 RNF169 RNF19A RNF213 RNF38 RNMT RNPC3 RNPEPL1 ROCK1 RORA RPL10A RPL13A RPL22 RPL23 RPL27 RPL27A RPL31 RPL36A RPL38 RPL4 RPL7 RPL9 RPLP0 RPP21 RPP25L RPS11 RPS17 RPS20 RPS29 RPS5 RPS6KA1 RPS6KA3 RPS6KA5 RRAGA RRAS2 RRBP1 RSF1 RSL1D1 RSRC2 RSU1 RTF1 RTL8A RTN3 RUNX1 RUNX3 RUVBL1 S100A10 S100A11 S100A4 S100A6 S100B S100PBP S1PR1 S1PR4 S1PR5 SAE1 SAMD3 SAMD9 SAMD9L SAMHD1 SAMSN1 SAP30 SAP30BP SAP30L SAR1A SARAF SASH3 SAT1 SATB1 SBDS SBK1 SCAF11 SCAF8 SCAMP4 SCAND1 SCLT1 SCOC SCP2 SDCBP SDF2L1 SDHAF1 SDHD SDR39U1 SEC11A SEC11C SEC31A SEC61B SEC61G SEC62 SECISBP2L SEL1L SEL1L3 SELENOH SELENOK SELENOM SELENOS SELENOT SELL SENP7 SEPTIN11 SEPTIN7 SERINC5 SERP1 SERTAD1 SERTAD3 SESN1 SESN3 SETD2 SETX SF3B1 SFPQ SFT2D1 SFT2D2 SGTB SH2D1A SH2D2A SH2D3A SH3BGRL SH3BGRL3 SH3BP1 SH3BP2 SH3GLB1 SH3KBP1 SH3YL1 SHKBP1 SHOC2 SIAH2 SIDT1 SIK3 SINHCAF SIRAL2 SIRPG SIRT2 SIRT7 SIVA1 SKA2 SKAP1 SLA SLA2 SLAMF6 SLAMF7 SLBP SLC15A4 SLC20A1 SLC25A32 SLC25A45 SLC25A6 SLC2A3 SLC35B1 SLC38A10 SLC38A2 SLC39A10 SLC40A1 SLC4A7 SLC66A3 SLC75A1 SLC7A5 SLC7A6 SLC9A9 SLCO3A1 SLF1 SLIRP SLK SLMAP SLTM SMAD3 SMAD7 SMAP1 SMAP2 SMARCA5 SMARCC1 SMARCD1 SMARCE1 SMC1A SMC3 SMC4 SMC5 SMCHD1 SMDT1 SMG1 SMIM20 SMIM26 SMIM29 SMNDC1 SMPD1 SNAPC5 SND1 SNRK SNRNP200 SNRPB SNRPD2 SNRPN SNTB1 SNTB2 SNX5 SNX9 SOCS3 SOD1 SOD2 SON SORBS3 SORL1 SOS1 SP100 SP110 SP140 SP3 SP4 SPAG9 SPATA13 SPCS2 SPCS3 SPEN SPG11 SPINT2 SPN SPOCK2 SPON2 SPPL2A SPRYD3 SPSB3 SPTAN1 SPTY2D1 SQOR SRA1 SREK1 SRGN SRP72 SRP9 SRPK1 SRPK2 SRRM1 SRRM2 SRRT SRSF1 SRSF11 SRSF2 SRSF3 SRSF4 SRSF5 SRSF7 SRSF8 SRSF9 SSBP2 SSBP3 SSBP4 SSNA1 SSR4 SSU72 ST13 ST6GAL1 ST8SIA4 STAG1 STARD7 STAT1 STAT3 STAT4 STAT5A STAT5B STAU1 STIM2 STK10 STK17B STK24 STK38 STK39 STMN1 STN1 STOM STRN STX4 STX8 STXBP2 STXBP3 SUB1 SUCLG2 SUCO SUDS3 SUGP2 SUPT3H SUPT4H1 SUPV3L1 SURF4 SUSD3 SUZ12 SVIP SYAP1 SYNE1 SYNE2 SYPL1 SYT11 SYTL1 SYTL2 SYTL3 SZRD1 TACC1 TACC3 TAF3 TAF7 TAF9 TAGLN2 TANK TAOK1 TAOK3 TAP1 TAP2 TAPBP TATDN1 TAX1BP1 TBC1D10A TBC1D2B TBC1D5 TBCB TBCC TBK1 TBX21 TCEA1 TCEA3 TCEAL8 TCF25 TCF7 TCHP TCIRG1 TECR TENT5C TERF1 TESC TESPA1 TFAM TFDP1 TFDP2 TFIP11 TFRC TGFB1 TGFBR1 TGFBR2 TGFBR3 TGIF1 TGOLN2 THAP11 THAP12 THAP7 THEM4 THEMIS THOC2 THOC3 THRAP3 THYN1 TIAL1 TIMM10 TIMM10B TIMM9 TIMP1 TIPARP TIPE2 TIPRL TLE4 TLN1 TM9SF2 TM9SF3 TMED5 TMED9 TMEM101 TMEM106B TMEM106C TMEM120A TMEM123 TMEM131 TMEM160 TMEM203 TMEM204 TMEM219 TMEM238 TMEM242 TMEM243 TMEM35B TMEM50A TMEM63A TMEM87A TMF1 TMIGD2 TMOD3 TMX2 TMX4 TNF TNFAIP3 TNFRSF14 TNFRSF1B TNFRSF4 TNFSF8 TNIK TNIP1 TNKS2 TNPO3 TOB1 TOB2 TOMM20 TOMM6 TOMM7 TOP1 TOP2B TOPBP1 TOR1AIP1 TOR2A TOX TPM3 TPM4 TPP2 TPST2 TRA2A TRA2B TRABD2A TRAF3IP3 TRAFD1 TRANK1 TRAP1 TRAPPC10 TRAPPC6A TRERF1 TRIB2 TRIM27 TRIM28 TRIM33 TRIM59 TRIM69 TRIP12 TRMT1 TRMT112 TRPC4AP TRPM7 TSC22D2 TSEN34 TSEN54 TSHZ2 TSLIG1 TSPAN14 TSPAN2 TSPAN32 TSPAN5 TSPYL2 TSTD1 TTC17 TTC19 TTC38 TTC9 TUBA1B TUBA1C TUBB4B TUBGCP2 TUFM TUT4 TUT7 TWF1 TXK TXN TXNDC11 TXNIP TXNL4A TYK2 TYMP TZMP1 U2AF2 UBA1 UBA52 UBAC2 UBB UBC UBE2A UBE2F UBE2G1 UBE2H UBE2J1 UBE2K UBE2L3 UBE2L6 UBE2Q1 UBE2Q2 UBE2S UBE2V1 UBIAD1 UBL3 UBN1 UBQLN2 UBR1 UBR2 UBR4 UBR5 UBXN7 UCP2 UFD1 UFSP2 UHRF2 UIMC1 UNC13D UPF2 USB1 USF2 USP10 USP15 USP24 USP25 USP28 USP3 USP33 USP34 USP36 USP46 USP47 USP48 USP7 USP8 USP9X UTRN UVRAG UXS1 UXT VAMP5 VASP VCL VCP VCPIP1 VDAC1 VEGFB VIM VIPR1 VMP1 VPS13A VPS13B VPS13C VPS26A VPS26B VPS37B VPS4B VPS53 VTI1A WAC WARS1 WAS WASHC1 WDFY1 WDR26 WDR45 WDR74 WHAMM WIPF1 WNK1 XAF1 XBP1 XPA XPNPEP1 XPO1 XRN1 XRN2 YAF2 YARS1 YBX1 YEATS4 YKT6 YPEL5 YWHAB YWHAQ YWHAZ YY1 YY1AP1 ZAP70 ZBED11 ZBP1 ZBTB1 ZBTB11 ZBTB20 ZBTB24 ZBTB25 ZBTB38 ZBTB44 ZBTB7A ZC3H12A ZC3H18 ZC3H6 ZC3HAV1 ZCCHC17 ZCCHC8 ZDHHC20 ZDHHC24 ZDHHC3 ZEB2 ZFAND1 ZFAND2A ZFAND3 ZFAND5 ZFC3H1 ZFP36 ZFP36L1 ZFP36L2 ZFP91 ZFR ZFX ZFYVE28 ZMYND8 ZNF101 ZNF106 ZNF207 ZNF274 ZNF276 ZNF292 ZNF302 ZNF326 ZNF335 ZNF394 ZNF410 ZNF414 ZNF451 ZNF506 ZNF585A ZNF593 ZNF644 ZNF655 ZNF683 ZNF706 ZNF75A ZNF800 ZNF831 ZNFX1 ZNRF2 ZRSR2 ZZEF1
